Paper: PMC10262594
Gene lists read by software from the paper's tables and supplementary files (Rummagene). Names were converted to human gene symbols, whatever the organism studied; row order is not kept.

Column: 40035_2023_Article_363.nxml--Gene_name; 40035_2023_Article_363.pdf-4-Gene_name
Caption: was extracted using the RNeasy Kit according to the protocol (Qiagen, Venlo, The Netherlands; #7516**2**)  Forward and reverse primers used for probe-based RT-qPCR experimentsβ-actinCTSBCTSDCTSLGAPDHSNCA
Genes (5): GAPDH, CTSB, CTSL, CTSD, SNCA
